Paper: PMC11588659
Gene lists read by software from the paper's tables and supplementary files (Rummagene). Names were converted to human gene symbols, whatever the organism studied; row order is not kept.

Column: 41375_2024_2425_MOESM1_ESM.pdf-1-ASXL1
Genes (6): BCOR, BRAF, CALR, CBL, DNMT3A, ETV6

Column: 41375_2024_2425_MOESM1_ESM.pdf-1-EZH2
Genes (5): GATA1, GATA2, IDH1, IDH2, JAK2

Column: 41375_2024_2425_MOESM1_ESM.pdf-1-KIT
Genes (6): KRAS, MPL, NPM1, NRAS, PHF6, RUNX1

Column: 41375_2024_2425_MOESM1_ESM.pdf-1-SETBP1
Genes (6): SF3B1, SRSF2, TET2, TP53, U2AF1, WT1

Column: 41375_2024_2425_MOESM1_ESM.pdf-2-ABL1
Genes (14): ABL2, APC, ARID1A, ASXL1, ASXL2, ATM, ATRX, BCL2, BCOR, BCORL1, BHLHE41, BIRC3, BPGM, BRAF

Column: 41375_2024_2425_MOESM1_ESM.pdf-2-BRCC3
Genes (14): BRD1, BRD2, BRD3, BRD4, BRDT, BTK, CALR, CARD11, CBL, CCND1, CD79A, CD79B, CDH23, CDKN2A

Column: 41375_2024_2425_MOESM1_ESM.pdf-2-CEBPA
Genes (14): CHEK2, CRBN, CREBBP, CSF1R, CSF3R, CSNK1A1, CTCF, CUX1, CXCR4, DAPK3, DDX3X, DDX41, DDX54, DHX29

Column: 41375_2024_2425_MOESM1_ESM.pdf-2-DIS3
Genes (14): DNMT3A, EGLN1, EGLN2, EGLN3, EP300, EPAS1, EPO, EPOR, ETNK1, ETV6, EZH2, FANCL, FAS, TENT5C

Column: 41375_2024_2425_MOESM1_ESM.pdf-2-FAT4
Genes (13): ADGRV1, FBXW7, FGR, FLT3, FOXO1, FYN, GATA1, GATA2, GFI1B, GNAS, GNB1, HBA1, HBA2

Column: 41375_2024_2425_MOESM1_ESM.pdf-2-HBB
Genes (14): HIF1A, HIF1AN, HIF3A, ID3, IDH1, IDH2, IKBKB, IKZF1, IL2RG, JAK1, JAK2, JAK3, KDM1A, KDM5A

Column: 41375_2024_2425_MOESM1_ESM.pdf-2-KDM6A
Genes (14): KDR, KIT, KLF2, KLHL6, KMT2A, KMT2D, KRAS, LCK, LRP1B, MAP2K1, MAPK1, MEF2B, MPL, MYBBP1A

Column: 41375_2024_2425_MOESM1_ESM.pdf-2-MYC
Genes (14): MYD88, NF1, NFKBIE, NOTCH1, NOTCH2, NPM1, NRAS, NTRK1, OS9, PHF6, PIGA, PLCG2, POT1, PPM1D

Column: 41375_2024_2425_MOESM1_ESM.pdf-2-PRPF8
Genes (14): PTEN, PTPN11, PTPRD, RAD21, RB1, RET, ROS1, RPS15, RUNX1, SETBP1, SF1, SF3A1, SF3B1, SH2B3

Column: 41375_2024_2425_MOESM1_ESM.pdf-2-SMC1A
Genes (14): SMC3, SRC, SRSF2, STAG2, STAT3, STAT5A, STAT5B, SUZ12, TBL1XR1, TCF3, TET2, TLR2, TNFAIP3, TNFRSF14

Column: 41375_2024_2425_MOESM1_ESM.pdf-2-TP53
Genes (14): NSD2, TRAF3, TYK2, U2AF1, U2AF2, UBR5, VHL, VPS45, WT1, XPO1, ZBTB7A, ZMYM3, ZNF197, ZRSR2

Column: 41375_2024_2425_MOESM1_ESM.pdf-5-Unnamed_0
Genes (10): ASXL1, BCOR, BHLHE22, CBL, CEBPA, CREBBP, CTCF, DNMT3A, EFNA2, ETS2

Column: 41375_2024_2425_MOESM1_ESM.pdf-6-ETS2
Genes (9): GATA2, GATA4, GRIN2A, IDH1, IDH2, JAK2, KRAS, LRP1B, MESP1

Column: 41375_2024_2425_MOESM1_ESM.pdf-7-MESP1
Genes (14): MPL, MYB, MYC, NRAS, PAK3, PCBP2, PTPN11, RUNX1, SETBP1, SETD1B, SF3B1, SMARCA1, SPI1, SRSF2

Column: 41375_2024_2425_MOESM1_ESM.pdf-8-SRSF2
Genes (5): SRSF2, TET2, TP53, U2AF1, ZRSR2
